Gene lists read by software from the paper's tables and supplementary files (Rummagene). Names were converted to human gene symbols, whatever the organism studied; row order is not kept.

Genes (315): ZNF236, PRRX1, EEA1, DORIP1, TMEM25, GPR6, AFF4, ZFAND4, ZBTB8A, CIT, NHSL3, EIF5A2, TMEM64, ARL1, SS18L1, LDLRAP1, AP2B1, FBXO21, NPAT, FAM13A, RASL11B, DEDD, VPS26A, ACSL4, GLIS3, RACGAP1, KMT2B, BECN1, AGFG2, TRAPPC10, SMAD5, DCBLD2, STC1, ITPRIPL2, PIP4K2A, SRPK2, TBC1D9, ZC3H7B, APCDD1, MAPRE1, CABLES1, PURB, CLOCK, ANKRD52, BAHD1, PTPN21, NR2C2, ZFYVE9, LAPTM4A, ST8SIA2, PPP6C, PTHLH, BTBD7, BAMBI, MEX3D, CACUL1, VASH2, ARHGAP35, REEP3, MAPK1, EGLN1, ITGA4, DDHD1, ANKRD50, UEVLD, SLITRK2, EGLN3, RASGEF1A, PHC3, OXR1, ZNF532, CEP128, LASP1, CCDC71L, ST6GALNAC3, RNF2, FOXJ3, OCRL, ANKRD13C, EPHB4, GIT2, AKAP11, ABCA1, ANKRD17, ARHGEF10, FAM3C, GID4, WNK1, ZBTB33, FAF2, FJX1, BMP2, SUCO, PRDM10, TMUB2, FBXO48, TSHZ3, ZNF362, ANKFY1, LHX8, SALL1, EIF4G2, LRCH1, PEX5L, TBC1D20, SIRPA, ARID4A, TP53INP1, YTHDF3, BRWD1, APP, E2F3, STAT3, SACS, NTN4, CAPRIN2, DNAL1, MMP24, TBC1D8B, KPNA3, CRYBG3, NAV2, BTBD10, FRS2, CEP120, RBL1, HBP1, CXCL14, ATAD2, SHOC2, TXNIP, FNDC3A, ATXN1, APBB2, NAA30, SOCS6, GPR137B, RNF38, ZRANB1, CREB5, RAPGEF4, GOLGA1, MAP3K2, NIN, GPR63, ANKRD29, LIMA1, URI1, MAP7, ZBTB6, BICD2, CMPK1, CNOT7, CYP26B1, L3MBTL3, NR4A2, PDLIM5, KMT2A, SULF1, LCOR, PKD2, BTG3, SLC25A27, MCF2L, FZD3, UBE2B, NHLRC3, GPC6, MXI1, PFN2, CELSR2, TMEM168, EZH1, METAP1, ATXN7L1, RBL2, HOOK3, DNAJB9, ZFYVE26, DERL2, SLC41A1, STYX, KDM2A, NRSN1, NR4A3, MIDN, FGD5, RARB, INTS6, SGTB, PKN2, HIF1A, POLR3G, KIF3B, SMAD1, PDGFRA, MYNN, SLC17A7, TWF1, PPARA, ZNF148, WDFY3, AHNAK, NOL4, FAT2, DNAJC16, ERBB3, NAPEPLD, CHRM2, COX7A2L, USP3, SSX2IP, PARD6B, PTPN4, TNFSF11, MKLN1, SH3BP5, MYT1L, SAR1B, DPYSL5, NEUROG1, PPP6R3, ABHD2, UBASH3B, SPOPL, WDR37, TMEM132B, RAB22A, RSBN1, SAMD8, ZNF25, LMO3, VEGFA, SLC16A6, TENM1, TRIP10, IGF2BP1, STK17B, KIF23, ABI1, DAB2, ERI1, LRP8, RAB11FIP4, ETV1, ZFPM2, ARID4B, GOSR1, MYCN, HLF, WDFY2, DIP2A, KCNK10, CDC37L1, PFKFB3, DGKH, RRAGD, HMGB3, FAM117B, AGO1, DYNC1LI2, CC2D1A, PLEKHA3, CREB1, TLE4, CSRNP3, ITCH, COL19A1, C2orf69, S1PR1, TNKS2, TIAM1, ESR1, CFL2, C6orf120, KLHL2, CNN1, SKI, PKNOX1, ATP1A2, ADAMTS5, MTF1, ARHGAP12, LRP1B, PDE3B, UBE3C, MCC, GAB1, MTMR3, PRRG1, BRMS1L, PPP2R2A, LYPD6, ISM2, TXLNA, HP1BP3, FOXA1, RAB11FIP1, SRGAP3, RGMB, BTG2, DPYSL2, CEP170, BHLHE41, EGR2, NETO2, ITGB8, AKAP13, HECTD2, BCL2L11, PTPN3, PRR16, NABP1, PPM1A, JAK1
Column: mmc2.docx-3-Gene_Symbol

Genes (314): PLXNA1, STX6, TSPAN9, RAB8B, MASTL, NPAS3, CROT, IKZF4, ZBTB18, ZNF652, YES1, MECP2, PCDHA12, ZDHHC9, ZFYVE16, YPEL2, PCDHA4, TAOK1, MAP3K3, PLS1, MAP3K9, TTPAL, PLEKHO2, PCMTD1, PCDHA8, RNF128, TRIM37, UBR5, RAPH1, MCL1, PIK3R1, HSPA8, IPCEF1, SMAD7, PPP3R1, PHF6, TANC1, PTGFRN, EPHA4, ARHGEF3, RGS4, NCOA3, WNK3, MINK1, RND3, MYLIP, ZBTB41, UBE2W, REPS2, TAOK3, TTC39C, SMAD6, TMEM50B, FBXL5, FBXL3, WEE1, SNTB2, FRMD4A, UBE2J1, CCND1, SERP1, HMGA2, ZNF512B, CPEB3, FMNL3, BCL11B, ZBTB4, IL1RAP, TCF7L1, GJA1, NEUROG2, M6PR, AJUBA, SLC4A4, HDAC4, THRA, KIAA0513, XIAP, KLF3, AKTIP, FGF5, SMIM14, PPP1R15B, FAM13C, TGFBR2, DAZAP2, NTN1, NANOS1, SOX4, PCDHA11, LHX6, NFIB, PCDHA3, KLF10, BNC2, DCUN1D3, ULK1, LAMA3, CAMK2N1, NAGK, CEP97, MAPK4, NCKAP5, NTNG1, SLC11A1, CERS6, PGM2L1, SEMA4B, USP32, PCDHA9, TIMP2, RNF145, SASH1, PCDHA1, CYP2U1, PCDHAC1, SCN1A, SDC2, FOXJ2, SLITRK3, KAT2B, NUFIP2, SOBP, TBL1X, SEMA5A, FXR1, MFN2, EREG, EFCAB14, NDEL1, FOXK2, FBXO28, ARL4C, SMOC1, UBE2Q2, E2F5, SORL1, SERTAD2, FNDC3B, AKT3, GABBR2, GMCL1, ANO6, SHANK2, LPGAT1, SMOC2, RPS6KA5, CRIPT, PTPRD, ELAVL2, B3GALT2, USP31, CAPN15, SPRED1, ZBTB21, MPDZ, PKIA, TMX3, NBEA, SLC25A36, CDKN1A, TOPORS, TSG101, IL6ST, PFKP, DRD1, CADM2, PAFAH1B2, XRN1, F3, STXBP5, TET1, KMT2C, TAOK2, NEDD4L, EPHA5, PGP, RBBP7, SLC22A23, FNBP4, TMEM123, PURA, CCSER2, SLC30A7, ARHGAP26, KLF12, SRGAP1, PTPRJ, IQSEC2, MAT2B, RNF6, ARMC8, SCN2A, ZNF827, VSX1, ANKIB1, CYB561D1, CDC40, PRR15, ELK3, RAP2C, ZNF280B, PTPDC1, ITFG1, CREBRF, HAS2, FEM1C, MAP3K8, KCNJ10, USP53, RB1CC1, CHD9, PLCB1, FCHO2, UXS1, STRIP2, KLHL28, TBC1D15, ZNF704, TNFRSF21, ZNF217, DOCK4, ZBTB20, BMPR2, TMEM127, ZNF2, GNS, SNX16, PCDHA5, VANGL1, WFS1, ROCK2, TMCC1, PCDHAC2, PITPNA, NUP35, LIMK1, TRIM36, LDLR, RGL1, KLHL20, FGF12, NBL1, PHLPP2, SLC16A9, MFAP3L, BNIP2, IPO9, IL17RD, JAZF1, PCDHA13, PBX3, TNFAIP1, FRMD6, TMBIM6, CSGALNACT1, RAB10, YOD1, ATG14, ZFP91, SNX9, THBS2, PLAGL2, RABEP1, TCF4, CNOT12, CCND2, CRIM1, TSC22D2, LYST, EIF4H, ACBD5, KLF9, CDCA7, NFAT5, PCDHA2, ATG16L1, SPTY2D1, MAP3K5, CHIC1, KLF11, SNX21, SOWAHC, SCAMP5, FNBP1L, VLDLR, DENND5B, SFMBT1, REV3L, CALD1, RAB5B, CCNG2, NCEH1, ZNF800, EPHA7, FAT4, RCOR1, IRF9, RAB30, PHTF2, CNOT6L, HECA, MED17, MKRN1, TSKU, PCDHA7, PCDHA6, PLAG1, MID1, PAFAH1B1, PCDHA10, PLSCR4, CTDSPL2, USP46
Column: mmc2.docx-3-Gene_Symbol_1

Paper: PMC11254500
